Paper: PMC11331754
Gene lists read by software from the paper's tables and supplementary files (Rummagene). Names were converted to human gene symbols, whatever the organism studied; row order is not kept.

Column: 13073_2024_1363_MOESM2_ESM.csv--gene_id
Genes (384): ABCA3, ABCC4, ABR, ACAP1, ACAP3, ACTB, ACTL6A, ADAMTS10, ADCK1, AFF3, AFG1L, AKAP11, AMPD2, ANGEL2, ANKRD11, ANKRD23, ANXA4, APBA1, ARHGAP42, ASS1, ATM, ATOH1, ATP13A3, ATP5MC3, ATP6AP1, ATP6V1B2, ATP8A2, ATRNL1, ATXN10, AUP1, B4GALT2, BANP, BCL6, BCL9, BCOR, BCS1L, BLTP1, C20orf96, C5, CACNA1A, CACNA1B, CACUL1, CAD, CAMKK1, CANT1, CBX8, CC2D1B, CCDC88A, CDC23, CELF1, CELSR2, CEP350, CERS2, CFAP44, CHD4, CHST10, CILP2, CLCN3, CNGA3, COL6A2, CREBBP, CTNNB1, CTPS1, CTSH, CTU2, CUL4B, DCP2, DCUN1D5, DDX17, DDX28, DDX3X, DDX6, DGAT1, DHX36, DHX8, DIDO1, DMXL2, DNAH14, DNMT3A, DOP1A, DPF2, DPY19L3, DPY19L4, DSCC1, DSEL, DYNC1LI1, DZIP1, E4F1, EBF2, EIF3E, EIF3M, EIF4ENIF1, EIF4G1, ELAVL2, ELL, EMC4, EPB41, FAAP100, FAM168A, FAM174B, FAM185A, FAM234A, FAT4, FBXL2, FBXL3, FBXW7, FLG, FLNB, FLRT3, FLVCR1, FMNL3, FMR1, FOS, FOSL2, FOXA2, FOXM1, FOXO3, FOXP4, FPGS, FRA10AC1, FRY, GBF1, GEMIN5, GGA1, GINS2, GINS3, GLE1, GNAS, GNS, GOLGB1, GON4L, GPR156, GSK3B, GSN, GTF3C1, GTPBP4, H2AC13, HCN3, HDAC2, HIP1R, HIPK2, HLA-C, HMGXB3, HOMER2, HPS6, HSD11B1L, HSPA1B, HTRA2, IDH1, IFT52, INTU, IPO13, ISYNA1, ITGA2, ITPA, JAK2, JCAD, JMJD1C, JPH1, KAT6B, KATNA1, KCNB2, KCTD20, KDM3B, KDM4B, KDM5C, KDM6A, KIF18A, KLHL26, KMT2B, KMT2C, KMT2D, KNL1, LARP1B, LDB1, LIN54, LMO7, LRBA, LRGUK, LRPAP1, LRRC8B, LRRTM2, LTN1, MAGOHB, MALRD1, MAP2K6, MAPK8IP3, MAX, MCM3, MCRS1, MED12, MGA, MICAL2, MLH1, MRPL36, MTMR4, MTMR6, MYADM, MYCN, MYEF2, NAA16, NBAS, NBEA, NEK10, NEURL1B, NFIA, NLE1, NMRAL1, NOTCH1, NPEPPS, NPTX2, NSD2, NUDT16L1, PAK4, PAN3, PARP16, PARP2, PARP8, PAX6, PBX1, PCDH17, PCDHA4, PCDHAC1, PCF11, PCMT1, PDCD10, PDIA2, PDS5A, PDXDC1, PER2, PGAM5, PHLDB1, PIK3C3, PKD1, PLD3, PLEKHH1, PLK4, PLOD2, PLXNB2, POGK, POLR2B, PPM1H, PPP1R12C, PPP1R9B, PREX1, PRKAR1A, PRORP, PROX1, PRR11, PRR4, PRXL2A, PSMD10, PTCH1, PTEN, PTHLH, PTMS, PTPN14, PTPRF, PUM2, PXDC1, PYROXD2, QARS1, RAB40C, RAD54B, RADIL, RAI1, RANGAP1, RAPGEF2, RASAL2, REPIN1, REXO1, RICTOR, RNASEH2B, RNF213, RNF5, RPN1, RRAGB, RTTN, SBK1, SDE2, SEMA6B, SH3GL1, SIN3A, SKIC3, SLC12A9, SLC20A1, SLC25A6, SLC4A2, SLC6A15, SLCO3A1, SMARCA4, SMARCAL1, SMC4, SMO, SMPD4, SMURF2, SNRNP200, SNX14, SPEN, SREK1, SRRM1, SRSF4, ST18, ST3GAL3, STEAP3, STX18, SUPV3L1, TAF1, TANC2, TANGO2, TBCB, TBR1, TCF4, TCP11L2, TEK, TFDP1, THAP12, TLK2, TLN2, TMEM132C, TMEM144, TMEM181, TNRC18, TNS1, TOP2B, TP53, TPR, TRAK1, TRAPPC10, TRAPPC11, TRAPPC12, TRAPPC5, TRIM2, TRIM33, TRIP4, TRMT10A, TRMT44, TRPS1, TTC17, TTC28, TTC3, TTN, TULP4, TUSC3, TUT4, UBE2D2, UBE2O, UBP1, UBR4, UBXN2B, UGGT1, UGGT2, UNC13A, UNC80, USP38, USPL1, VCAN, VPS13C, WNK1, WNK2, XPA, XPO1, XPO5, XRCC1, XRN2, ZBED4, ZBTB20, ZBTB8B, ZFP62, ZIC1, ZMAT3, ZMYM2, ZMYM3, ZNF148, ZNF160, ZNF212, ZNF286A, ZNF417, ZNF511, ZNF585A, ZNF726, ZNF800, ZNF830, ZUP1

Column: 13073_2024_1363_MOESM2_ESM.csv--gene_name
Genes (389): ABCA3, ABCC4, ABR, ACAP1, ACAP3, ACTB, ACTL6A, ADAMTS10, ADCK1, AFF3, AFG1L, AKAP11, AMPD2, ANGEL2, ANKRD11, ANKRD23, ANXA4, APBA1, ARHGAP42, ASS1, ATM, ATOH1, ATP13A3, ATP5MC3, ATP6AP1, ATP6V1B2, ATP8A2, ATRNL1, ATXN10, AUP1, B4GALT2, BANP, BCL6, BCL9, BCOR, BCS1L, BLTP1, C20orf96, C5, CACNA1A, CACNA1B, CACUL1, CAD, CAMKK1, CANT1, CBX8, CC2D1B, CCDC88A, CDC23, CELF1, CELSR2, CEP350, CERS2, CFAP44, CHD4, CHST10, CILP2, CLCN3, CNGA3, COL6A2, CREBBP, CTNNB1, CTPS1, CTSH, CTU2, CUL4B, DCP2, DCUN1D5, DDX17, DDX28, DDX3X, DDX6, DGAT1, DHX36, DHX8, DIDO1, DMXL2, DNAH14, DNMT3A, DOP1A, DPF2, DPY19L3, DPY19L4, DSCC1, DSEL, DYNC1LI1, DZIP1, E4F1, EBF2, EIF3E, EIF3M, EIF4ENIF1, EIF4G1, ELAVL2, ELL, EMC4, EPB41, FAAP100, FAM168A, FAM174B, FAM185A, FAM234A, FAT4, FBXL2, FBXL3, FBXW7, FCGBP, FLG, FLNB, FLRT3, FLVCR1, FMNL3, FMR1, FOS, FOSL2, FOXA2, FOXM1, FOXO3, FOXP4, FPGS, FRA10AC1, FRY, GBF1, GEMIN5, GGA1, GGNBP2, GINS2, GINS3, GLE1, GNAS, GNS, GOLGB1, GON4L, GPR156, GSK3B, GSN, GTF3C1, GTPBP4, H2AC13, HCN3, HDAC2, HIP1R, HIPK2, HLA-C, HMGXB3, HOMER2, HPS6, HSD11B1L, HSPA1B, HTRA2, IDH1, IFT52, INTU, IPO13, ISYNA1, ITGA2, ITPA, JAK2, JCAD, JMJD1C, JPH1, KAT6B, KATNA1, KCNB2, KCTD20, KDM3B, KDM4B, KDM5C, KDM6A, KIF18A, KLHL26, KMT2B, KMT2C, KMT2D, KNL1, LARP1B, LDB1, LHX1, LIN54, LMO7, LRBA, LRGUK, LRPAP1, LRRC8B, LRRTM2, LTN1, MAGOHB, MALRD1, MAP2K6, MAPK8IP3, MARCKS, MAX, MCM3, MCRS1, MED12, MGA, MICAL2, MLH1, MRPL36, MTMR4, MTMR6, MYADM, MYCN, MYEF2, NAA16, NBAS, NBEA, NEK10, NEURL1B, NFIA, NLE1, NMRAL1, NOTCH1, NPEPPS, NPTX2, NSD2, NUDT16L1, PAK4, PAN3, PARP16, PARP2, PARP8, PAX6, PBX1, PCDH17, PCDHA4, PCDHAC1, PCF11, PCMT1, PDCD10, PDIA2, PDS5A, PDXDC1, PER2, PGAM5, PHLDB1, PIK3C3, PKD1, PLD3, PLEKHH1, PLK4, PLOD2, PLXNB2, POGK, POLR2B, PPM1H, PPP1R12C, PPP1R9B, PPP4R3B, PREX1, PRKAR1A, PRORP, PROX1, PRR11, PRR4, PRXL2A, PSMD10, PTCH1, PTEN, PTHLH, PTMS, PTPN14, PTPRF, PUM2, PXDC1, PYROXD2, RAB40C, RAD54B, RADIL, RAI1, RANGAP1, RAPGEF2, RASAL2, REPIN1, REXO1, RICTOR, RNASEH2B, RNF213, RNF5, RPN1, RRAGB, RTTN, SBK1, SDE2, SEMA6B, SH3GL1, SIN3A, SKIC3, SLC12A9, SLC20A1, SLC25A6, SLC4A2, SLC6A15, SLCO3A1, SMARCA4, SMARCAL1, SMC4, SMO, SMPD4, SMURF2, SNRNP200, SNX14, SPEN, SREK1, SRRM1, SRSF4, ST18, ST3GAL3, STEAP3, STX18, SUPV3L1, TAF1, TANC2, TANGO2, TBCB, TBR1, TCF4, TCP11L2, TEK, TFDP1, THAP12, TLK2, TLN2, TMEM132C, TMEM144, TMEM181, TNRC18, TNS1, TOP2B, TP53, TPR, TRAK1, TRAPPC10, TRAPPC11, TRAPPC12, TRAPPC5, TRIM2, TRIM33, TRIP4, TRMT10A, TRMT44, TRPS1, TTC17, TTC28, TTC3, TTN, TULP4, TUSC3, TUT4, UBE2D2, UBE2O, UBP1, UBR4, UBXN2B, UGGT1, UGGT2, UNC13A, UNC80, USP38, USPL1, VCAN, VPS13C, WNK1, WNK2, XPA, XPO1, XPO5, XRCC1, XRN2, ZBED4, ZBTB20, ZBTB8B, ZFP62, ZIC1, ZMAT3, ZMYM2, ZMYM3, ZNF148, ZNF160, ZNF212, ZNF229, ZNF286A, ZNF417, ZNF511, ZNF585A, ZNF726, ZNF800, ZNF830, ZUP1

Column: 13073_2024_1363_MOESM3_ESM.csv--left_gene_name
Genes (71): ACACA, ADAMTSL3, ADGRA3, APOLD1, ARK2C, ARL17A, ATXN2, BLTP3B, CASTOR2, CBFB, CCDC32, CHD2, CLPTM1L, CNRIP1, DDX52, DENND6A, DHX9, DIP2C, DLGAP4, DNAL1, DR1, FLOT2, GMEB2, GPATCH8, GRIK1, GRK3, INHBB, KANSL1L, KLHL29, L3HYPDH, LASP1, LCLAT1, LMNB1, LRP1, MAPK6, MARCKSL1, MLLT3, MLLT6, MNT, NAPA, NBAS, NOL11, NUP188, OR51S1, PARD3, PRKAR2A, PRTG, PSPC1, PTPN12, R3HCC1, RAB7A, ROCK1, SAMSN1, SERGEF, SH3GL3, SLC23A2, SMN1, SPSB4, SYNRG, TAOK1, TCF4, TMEM244, TNIK, UNC5B, URI1, VDAC2, WDR43, WDR44, WNK2, XRN1, ZNF507

Column: 13073_2024_1363_MOESM3_ESM.csv--right_gene_name
Genes (72): ACADL, ADAMTSL3, ALDH7A1, ARHGAP18, ARHGAP23, B4GALNT2, CCDC175, CDH4, CECR2, CHCT1, CTDSP2, CUL2, CYB5A, CYRIA, DACH1, DCC, DDX1, DDX52, DOCK11, ERBB4, EZH1, FBXO47, FNBP1L, FOCAD, GAA, GBA3, GRIK1, GRM8, GTF2I, IGF1R, KANSL1, KNL1, LMAN2L, LOXL2, METTL9, MRPL45, MRRF, NECAB1, PHTF2, PIK3CD, PIP4K2B, PIP4K2C, PLA2G12B, PLB1, PLEKHG4, PLXDC1, PRKG1, PTPRA, PXYLP1, PYGB, RNF145, ROCK1, RPL23, RSL24D1, SCN8A, SETBP1, SH3GL3, SLC38A9, SRCIN1, TBC1D13, TFDP2, THSD7A, TIPARP, TMEM94, TP53I11, TPH1, URI1, VMO1, ZMYM5, ZNF280D, ZNF385D, ZNF541
